Paper: PMC7289417
Gene lists read by software from the paper's tables and supplementary files (Rummagene). Names were converted to human gene symbols, whatever the organism studied; row order is not kept.

Column: pone.0234302.s001.xlsx-Sheet1-Gene_name
Caption: EGFR (78%, with 46 T790M (73%), 14 ALK/ROS1 fusion (17%), 4 BRAF V600E (5%) (**S1 Table**)  (XLSX)  Click here for additional data file
Genes (15): ERBB2, GNAS, CDKN2A, NFE2L2, ALK, PIK3CA, PTEN, EGFR, BRAF, MET, TP53, CTNNB1, KIT, MYC, NRAS
